Paper: PMC10837345 (part 2 of 3)
Gene lists read by software from the paper's tables and supplementary files (Rummagene). Names were converted to human gene symbols, whatever the organism studied; row order is not kept.

Column: ADVS-11-2304421-s009.xlsx-Dynamic_Model_ClusterSpecif-Unnamed_11; ADVS-11-2304421-s009.xlsx-Dynamic_Model_ClusterSpecif-Unnamed_13
Genes (80): TFPI2, PLK2, STK17A, NPHP4, IGFBP3, SMC4, LBR, PRP4K, AHSG, NUF2, CROT, SLC1A3, APOB, SERPINB1, ADAMTS9, ZBTB18, SPARCL1, CENPE, KIF9, SLC4A3, CENPQ, APOA2, TEX46, FGG, LPL, FAM162B, DCHS2, AMD1, AP1S3, CAST, TYW3, EPAS1, CALM1, AFAP1L1, VIPR2, TSLP, PBK, BRI3, CALD1, CP, SGO2, ARMC12, ALB, GUCY1A1, EDNRA, MINAR2, CCN1, C5orf46, CD164, PAGE5, CENPF, ECT2, ESM1, GRIA2, CCNB1, PPP1R17, GPATCH11, PALMD, PTGS2, NPY, PON2, NEFM, L1TD1, PTPRZ1, SCRG1, MME, FBLN2, AFP, PITX2, COL5A2, ARHGAP10, C2orf42, ASPM, COL12A1, ELOVL7, NEFL, LAMA4, GABRP, TGFBI, SLC2A1

Column: ADVS-11-2304421-s009.xlsx-Dynamic_Model_ClusterSpecif-Unnamed_12
Genes (79): EPAS1, LAMA4, DOCK5, GABRP, C5orf46, SLC4A3, PPP1R17, CP, NEFM, MME, FAM162B, SPARCL1, LPL, SLC2A1, DCHS2, ESM1, ADAMTS9, SGO2, ARHGAP10, CENPE, NUF2, APOA2, SMC4, COL12A1, TFPI2, CCNB1, FGG, ZBTB18, GUCY1A1, CROT, GRIA2, SERPINB1, TGFBI, PRP4K, GCC2, ASPM, CENPF, CALD1, L1TD1, FBLN2, AP1S3, SLC1A3, ELOVL7, TEX46, STK17A, PON2, LBR, AMD1, GPATCH11, EDNRA, KIF9, AHSG, PLK2, PTPRZ1, NEFL, IGFBP3, NPY, PITX2, CCN1, ALB, AFP, TSLP, APOB, ECT2, PAGE5, PTGS2, MINAR2, CD164, AFAP1L1, CENPQ, SCRG1, NPHP4, C2orf42, VIPR2, BRI3, PALMD, TYW3, CAST, ARMC12

Column: ADVS-11-2304421-s002.xlsx-RankVeloGenes_per_Cluste-Seurat_Cluster; ADVS-11-2304421-s002.xlsx-RankVeloGenes_per_Cluste-Unnamed_2; ADVS-11-2304421-s002.xlsx-RankVeloGenes_per_Cluste-Unnamed_3; ADVS-11-2304421-s002.xlsx-RankVeloGenes_per_Cluste-Unnamed_4; ADVS-11-2304421-s002.xlsx-RankVeloGenes_per_Cluste-Unnamed_5; and 8 more
Genes (19): STK17A, LBR, NEFL, SPA17, GUCY1A1, ARL6IP1, ZFP36L1, PRP4K, NEFM, TTR, KIF9, SYT4, PLK2, SERPINH1, APOA2, PALMD, DCN, SYT1, SPARCL1

Column: ADVS-11-2304421-s012.xlsx-ETV2plus_NCsvs_NCs-TF
Genes (146): TFF3, HMGB1, IRX4, PHOX2B, EOMES, MYB, HOXB2, HOXD3, ELF3, GATA3, ERG, EGR1, DDIT3, MRPL1, NR3C2, EGR2, EGR3, FOXA1, RFX2, TBX2, EBF1, POU4F2, PRNP, SOX30, SHOX2, PUM3, NFE2L3, POU2F2, EBF3, RORB, RBMS1, HOXC5, TCF24, ZBTB7A, LMX1A, NHLH2, PRRX2, ISL1, HES1, ATF3, FOXB1, POLR3G, SOX4, H2BC15, ASCL1, HOXC9, PITX2, TFAP2B, HES4, RUNX3, DAB2, ARID5B, HSPA5, ZIC4, ONECUT1, FGF19, ATOH7, LUZP2, TFAP2A, TIMM8A, NR4A2, ONECUT2, FOXP2, LHX9, SMAD7, SPIB, NHLH1, INSM1, HOXB6, CELF4, CCDC25, ZNF136, HOXA5, SMPX, HOXB8, TBX19, PAX7, POU5F1, ZNF816, MSX2, NKX1-2, TLX1, SOX18, ANXA1, NR2F1, ZBTB18, HOXB5, ID2, TCF21, HIC1, FOXJ1, ETS1, ZNF502, IRX3, TLX3, KLF9, H2AZ1, HES5, MSX1, SOHLH2, MEOX1, LHX1, EN1, MEF2C, HOXC6, DHX36, HMGB2, ESRRB, FOS, HES6, MYRF, GLIS3, HOXB9, NMI, HAND1, PITX1, ASCL2, HMX1, ID1, SRBD1, HOXA9, MAFB, HLF, POU3F2, SOX10, CD59, HEYL, ZBTB20, TAGLN2, DMRT1, MCTP2, HOXB7, NKX2-1, RFX4, CDX2, IRF9, HDX, PTF1A, PLAG1, EPAS1, GLI2, CEBPZ, PHLDA2, ZNF773, YY2, HOXC8

Column: ADVS-11-2304421-s012.xlsx-ETV2plus_NCsvs_NCs-target
Genes (1478): NCF1, CLDN1, FABP5, TRMT9B, B3GALT2, NPC2, CFAP276, PTCHD1, FRMPD2, HES1, CIRSR, DCST2, CCN4, DSC3, ATG14, KCNE4, BEAN1, HSPA6, SLC5A3, NHLRC4, SPATS2L, TMEM88, RORB, CKM, PACSIN1, ID1, MRPL1, RBP7, RHEBL1, CD163L1, HACD3, NNMT, GPM6B, SAXO4, FGF19, MME, MFAP4, RAPGEF6, CYP51A1, WDR62, GPC3, KRT17, CASP4, CDC20B, SLC4A5, OTUD1, TGFBI, MAFB, MMRN1, CAPS, COL21A1, UTRN, TIMP1, NTN5, TRH, PBK, AHNAK, GPER1, BCAP29, SDS, ARL6IP5, SMIM10, OR7D2, RNASE1, ICAM2, PHLDA2, PTH2, C22orf15, TSPAN10, POLN, MCTP1, COLEC12, ALCAM, IL1A, PCDH12, ADCY4, ANGPT2, BNIP3, SYK, RND3, IGF1, SHTN1, CCND1, SLC5A12, XYLB, ARHGAP29, ZBTB18, KRTCAP2, TRMT10A, CLUL1, RLN2, FBLN1, CELF4, RPL41, ATG9B, TFPI, MCF2L2, HEYL, CELF1, SFTPD, CD164, OLFML3, MAMDC2, C1QL1, PLCB2, LAMB1, CYBA, CHRDL1, LCP2, MAP3K4, VCAN, RPS8, BDNF, SLC4A10, CDKN3, LCA5L, CEBPZ, SPP1, SPINK5, HOXC6, TYROBP, CALCB, ENG, TSHZ2, KCNK1, TMC2, HELLS, ARL4A, YAF2, PLA2G2A, ZNF816, HRCT1, ITPKB, RPS27L, LOXL1, H2AZ1, HTR2C, MGST2, SLURP2, MUSTN1, SLC39A12, BMP6, GPR87, ZFYVE16, RELN, ATF3, TSLP, CDH5, MCTP2, IL33, ENPEP, DNAJC15, COL17A1, S100A14, HMGB1, LGALS1, GADD45B, LAYN, MT3, PLS3, PRKCH, MYCT1, PCSK1N, CHCHD10, SLC17A6, C1QA, NPNT, EGR3, RGS5, PDGFB, H4C3, CFH, GRWD1, PRSS12, GJB2, CPA6, ERMN, SPAG17, PCDH10, SERPINE2, RGS21, VGLL3, H2AC16, TM4SF18, NTN1, PROS1, IGFBP5, HOXB7, MMP2, H1-4, TUBB4B, LUZP2, MBNL3, MAOB, APOC2, CSMD1, SELENOS, BUB1, MCF2L, RAD9B, TAC3, TAGLN, CCL4L2, POU5F1, NKTR, TSTD1, LCN12, P4HA1, CKAP4, HS3ST6, COL12A1, ATP2A3, FN1, CENPK, SYT4, HOATZ, NMU, SYT6, PLK2, ADM, NR2F1, RBM47, GMNN, SMAD7, IGF2BP1, LGALS2, KRT31, CDH18, GNRH1, HSP90AA1, TPX2, CCDC18, ZBTB7A, DIAPH3, TMEM59, GP5, INTS6, CACNA2D1, RIT2, MAL, TMEM147, CNIH4, CASP8, VEGFA, CFAP126, MOCOS, SIGLEC5, PPDPFL, H2AC12, ATP6V0E1, HPGD, CENPE, SPTSSB, TPR, ISG15, C12orf42, TSNAXIP1, BAMBI, ADAMTSL3, IFI16, COX4I2, LMO7, TRMT13, RAB37, HLF, PRLR, HMCN1, APOB, COL6A3, ARHGEF6, ALB, CCNB1, PRPH, HGF, C5orf58, TMEM117, TNFRSF12A, LAMC2, SERPINA1, CCNO, CNTNAP2, ARHGAP26, P4HTM, NPFF, DYNLL1, CCL18, CLDN3, FOXP2, ODAD2, SYNE1, ARHGAP36, GRIA2, LRRC17, IQSEC3, HMGCR, SLC7A8, C11orf16, KRT86, NMB, TFF3, NWD2, NEFL, ATP1B1, LCN2, GPR150, DKK1, SLIT3, DDX24, PLCG2, TF, WNT10B, LAMA2, TBX2, PRR15, CA2, POFUT3, CCDC34, PLA2G1B, RIMS2, RTN1, GPM6A, PENK, ARHGEF28, ARL6IP1, NUFIP1, MTBP, ARID4A, ROPN1L, SLIT2, PRDX4, POU3F2, KCNK17, TRPM8, NGFR, HCRTR2, MPZL2, CCDC146, LTB, TFF1, PKP2, GPR22, KRTCAP3, HUS1B, TAX1BP1, RAD50, TPD52L1, AQP1, GNG11, GJA1, SLC19A1, CCDC112, EGR2, TNN, SLC16A6, COL1A2, COL5A3, SMIM5, COCH, PRP4K, NMI, MYB, VIM, RBP4, CLDN16, GADD45G, CFAP43, TCF24, HOXA9, ATP6V1G3, CALB2, TMBIM6, ADGRG2, SPEF2, ANKRD37, HOXB9, TLR4, SH2D5, NPPC, MMP7, AFP, ERICH1, DLGAP5, GRAMD2B, PTGS2, FYB1, TLX1, GHR, KHDC1L, BMP4, ATP2B3, DNAI7, DRC5, EN1, ETS1, MIS18BP1, PXDN, PABPC5, CNTN6, RNMT, FAM216B, STOML3, CPE, BMP3, PTPRC, PLAG1, BCO2, CCDC122, ERP27, EYA1, UBE2S, CD55, SOX10, ONECUT1, CEP55, SPESP1, CENPW, FABP4, ANKRD66, CARTPT, RTEL1, VCL, IGFL3, RASSF9, SON, PIERCE1, CKS2, CENPQ, COL23A1, SERPINE1, FXYD1, CCN1, TMIGD3, NEK5, NPPA, LHX9, COL4A2, GIP, EFEMP1, THBS3, CHRD, INAVA, CEP290, HSP90B1, ISL1, UTS2, MEIOB, ASCL1, PCP4, GNMT, CXCL5, MIA, P2RX3, PMP2, IL18, TTF1, PRND, LXN, TMCC3, ARHGAP15, RGS16, PTPRZ1, TBX19, HSPH1, C1QL3, APOC3, EIF4E1B, CMTM1, MSMP, MMP3, YY2, TUBA4B, NPY, RAD51AP1, RIBC2, EBF1, DNAAF11, OSBPL1A, DDR2, IRX4, IER3, FBLN2, DNAI1, RBM43, TNMD, CDH9, HMMR, DCN, CA9, SFRP1, TEKT1, SYCE3, HOXA5, PRDM8, ESF1, CLDN10, APOE, FSTL1, CLIC6, TGFBR3, IQGAP2, CARD16, SPC25, NHLH1, CCDC59, MT-ND6, GATA3, SPMAP1, CD9, SPARCL1, SERPINB9, GPRC5A, SPOCK3, HBG2, ADGRL4, MYL12A, NKX1-2, SERF2, TMEM35B, PALMD, H2BC15, HOXB2, IBSP, IFI30, CTXN3, H1-5, LHX1, ARID5B, PRSS3, DIAPH2, CALM1, GFRA3, CAPSL, FOS, SMC4, PDE4C, SPINK1, ERI2, CENPF, CCN3, ADAMTS3, PTTG1, ID3, GNG12, KIF18A, ZNF106, ADAM28, ADORA3, NGB, COL18A1, CHL1, VTCN1, BRCA2, URAD, GALNT12, AMD1, CCNL1, MIA2, RFX2, HOXB6, SLC17A8, SRGAP3, EIF2S2, VCAM1, SEC62, SCG2, TPBG, TNFSF10, SAP25, PPIC, DRD4, LRRC32, ADCYAP1, TFAP2A, IGFBP6, CD248, MESD, PYROXD2, TAS2R4, AGT, SPRY4, PI15, AURKA, AGR3, ERICH6B, LMAN1, PAGE4, CDH7, AKAP3, REEP5, EGR1, RMDN2, DDX60, H1-6, TPM1, HES4, ARTN, GABRP, WDPCP, HEXIM1, ANKRD1, TEX26, PLD6, CIMAP3, TRPC6, FSAF1, C16orf89, SPRR2F, OBI1, PDYN, CCL4, SOD3, CCDC39, CIMIP6, H1-3, OLFM1, IL32, PTF1A, PHACTR2, CRH, GFAP, ZFP36L1, APOA1, LRRIQ1, COL14A1, CCN2, IL3RA, RPS26, FST, FAM89A, NEUROD6, CLU, RASIP1, PRSS8, CAVIN2, TOP2A, CACNA1I, SST, FILIP1L, SCN7A, CTHRC1, CSAG1, CKAP2, KIF25, GIMAP4, KIT, CFAP300, TAGLN2, WDR38, ISLR, GPR68, KCNJ8, ACTG2, A2M, IRF9, EREG, MOXD1, TNC, WLS, UBE2C, EDN2, ZNF136, NEFM, FLT1, PITX1, IFITM2, KISS1R, PEG10, GOLIM4, CDC40, AIF1, UNC5B, COL5A1, SREK1IP1, IFI27L1, HSPA5, MT1E, RBP2, RPRM, NFE2L3, ATP1A2, LAMP5, DCDC2, BAIAP2L2, ESCO2, IGFBP3, C5orf47, CSRP2, MARCHF11, SMPX, CDKL1, ITPR2, FBXO48, CYSLTR1, NTRK2, ATP11C, SELENOP, H1-2, PDZRN4, TCF21, FGFR3, STK17A, CXCL14, PDPN, CCDC171, IRX3, CCDC73, MAB21L1, CPXM2, AGTR1, CHMP4C, IKBIP, SLC13A4, ANO7, S100A2, DNAH12, MYL7, ASPM, TNFAIP8, ROBO4, DHX36, NDNF, CLSPN, SOSTDC1, LRRC39, EPCIP, ENPP2, WBP4, MATN1, CD4, ANGPTL2, CLEC2B, LBR, RSPH1, CNGA1, HES6, MTRFR, SLN, ITGB1, NOTCH2NLC, KCNK15, SMC2, KCNQ4, LOX, CYP26A1, PPP1R36, IL6ST, SNCG, ECT2, FOXJ1, HYAL1, DGKE, CFAP144, ICAM3, DAB2, FAM162A, CYP26B1, DDX52, SCIN, RASSF6, HOXB5, SLC8B1, EOMES, PSENEN, ADGRA2, GPR65, ARHGAP9, MT1F, ITGA8, GRIN3A, HOXC8, CALML4, STYK1, CCDC60, PLA2G2C, KEL, MGP, TMCO1, ANKUB1, APOC1, TCEA3, KIF20B, WIF1, GNRH2, FMOD, HAND1, CPVL, CLEC12A, KYNU, NPHP1, COL5A2, MAN1A1, ANGPTL1, CNTN2, AMBP, TTK, TMEM14C, HMGB2, TEX46, CFAP251, RBP1, PRR22, NEXN, ELF3, DDIT3, ECEL1, CXCL8, RSPO1, NUF2, TAC4, ENTPD3, FBN1, CDKN1C, THBS1, TGFA, ECE2, CD63, PRKG1, C8orf34, TMBIM4, PTN, SHOX2, PLA2G7, C5orf46, CYP3A5, PVALB, ROBO3, CCDC170, MEF2C, ANGPTL5, EFHB, CRYAB, MLKL, ZIC4, CARNMT1, MT1G, APOA2, CD302, RSRC2, EPSTI1, CALB1, CNNM1, DIO3, MMP23B, SLC28A3, CFAP45, SLC22A17, PTGDS, CTSV, TRIM7, SERPINI1, CDK1, DDX46, TRIM55, CREG2, SLC2A4, ZNF773, XAGE2, DDIAS, TRABD2A, CLEC2A, THUMPD2, RFC1, FYB2, NPIPB4, APLP2, CRABP1, HOGA1, AREG, POTEI, OXTR, CRABP2, SLC35F5, RASAL1, SRGN, STMN2, FGFBP2, ESM1, CXCL10, C11orf97, B3GNT8, SLC1A3, SPATA17, TYW3, DDX18, ABCC2, NOVA1, GKAP1, RGS4, FOXB1, INSM1, SFRP2, CALY, PCCA, ADAM8, ADGRV1, CCK, HS3ST3A1, TRDN, COL7A1, BIRC3, MSMO1, MAB21L2, ADGRF5, SPARC, CARD10, NDUFAF2, HLA-A, PDE6G, CCDC125, EBF3, SPDL1, CFAP298, USP53, ANXA1, ITGB3BP, MYBPHL, CALD1, DAAM2, SCGN, TLX3, PRRX2, TYRP1, LGALS3, CP, L3MBTL2, SGO2, IQGAP1, PCDHB4, PLLP, S100A8, SDC2, MAP3K19, CDX2, C1orf141, AHSG, COL6A2, LRRC34, S100B, ESRRB, TM4SF1, CAV1, KPNA2, CFHR1, SEPTIN7, H2AC11, LPL, JAG1, FREM1, HES5, FCGR1A, CCL14, XKR8, SCGB1A1, ZC3H15, TPPP3, GUCY1A1, ACKR3, SYTL5, ZFAT, SOX30, TP53AIP1, SLC34A2, C9orf85, DYNLRB2, RRP15, CCDC80, GLIS3, MCAM, HRH1, EPAS1, GSTA1, NUCB2, FGB, MAP9, CD59, LDLRAD4, MAN2A1, TMSB4X, DBI, CD93, ECSCR, PAGE5, CWF19L2, ZFHX4, ABCA4, MSX2, PRL, TFRC, DOCK10, GASK1B, SLC39A10, DIPK2B, VGLL1, PTHLH, HTR5A, EDNRB, CLDN2, H3C4, NUSAP1, CYP2S1, SYNE2, FILIP1, KRT8, EPHA5, ARPP21, ACVR1C, MEOX1, DDIT4, ITM2B, NUPR1, COL4A5, ABCB1, FABP1, ONECUT2, GOLGA6L10, UPF2, SSPN, ZBTB20, AKAP9, DMRT1, PRAP1, FAM133B, AKAP5, DYDC2, SLC2A1, LARP7, SPIB, SYNGR4, CALCRL, EFCC1, CAPN12, RARRES1, ID2, SLC39A5, KCNJ2, ANKRD18A, TIE1, RAB11FIP1, ESAM, TTR, SLC2A12, SPINT2, GLUD2, GCC2, LAMA4, SQLE, STRIT1, MGAT4C, GOLGA8N, CPLX3, MNS1, SPAG1, EMP3, SOX18, ASCL2, THSD7A, CETN2, PTGFR, NID2, FOXA1, NTS, ARC, GALR3, TPM2, RHOD, GDF15, PAQR8, SPDYA, GJD3, GSTA2, BST2, MIF, TLR5, SH2D2A, ITGA1, CCDC121, IL1R1, SGMS2, ADAMTS20, FAM43B, RNF207, C3AR1, CCT6B, IFIT3, MYRF, VIP, MC4R, POU2F2, CLDN5, ADAMTS1, NSRP1, CCDC190, GBP3, SRPX2, SULT1E1, FSTL5, ALK, BTC, ADAMTS17, XPA, SULT1A2, OSTN, TOP1, NOTUM, VSIR, SLC30A10, TGFBR2, H3C2, PCDH18, CMTM8, DPPA4, FAM111B, GOLGA4, UPF3B, C2, SULF1, BLNK, CXCL12, CCL2, FAM81B, ANXA2, SPAAR, PDIA3, VRK2, CYTL1, CERKL, EIF5B, LMX1A, MUC16, SIDT1, PFKFB2, SPA17, ATAD5, OSBPL6, SCG3, AVPR1A, PRSS23, SLPI, DRC12, COL1A1, UBE2T, BBOX1, ANGPTL3, H3Y1, AHI1, PLEK, TNFRSF10C, RGCC, MICA, TRIM17, TUBB8, COL15A1, TMEM51, PAX7, RUNX3, TMEM200A, TMEM205, PRSS27, ADAM9, FABP7, KCNE3, EDNRA, BBOF1, FAM111A, CEMIP2, IGFBP2, EVI2B, SERPINF1, CRISPLD2, TFPI2, ZNF229, SERPINH1, BLM, ALOX5, HIC1, CHRNA3, TLE4, ITM2A, SYT1, CDC25A, CRHBP, MYL9, HOXC9, NHERF1, PROSER2, NR4A2, CD70, TOMM40L, NME5, PAXBP1, PROCR, UACA, CCNB2, SLCO2B1, EPPK1, DNAAF4, F5, NRCAM, PLTP, TRPM3, CXCR4, CRACDL, GPR17, GALNT6, CAST, PCDH1, SPMIP6, CLXN, SFN, ITGB8, PUM3, CFAP53, CTXND2, CRISPLD1, PCDHB5, MT1X, ASPA, RNF125, PIH1D2, COL6A1, NKX2-1, POLR2L, MMP1, PDGFRA, SERINC1, C5AR1, CMSS1, ADAMTSL4, PDE1A, ADGRD2, RBMS1, APOLD1, ABCA1, AKAP14, H2AC20, PRSS35, CFAP95, HTR2B, CCDC160, IGFBP7, MAP7D3, SLC12A2, KCNE2, COMT, FAM162B, HRK, SOHLH2, NPR3, KRT15, LMO3, WFDC2, TCEAL5, DLL1, BGN, CTSC, TIMP3, CXADR, KCNJ13, VPS54, LDHC, SULT1C2, MTDH, TMEM190, RLBP1, SCGB1D2, SEL1L2, LUC7L3, CBLN4, SLC47A2, PECAM1, COBLL1, CA4, ZNF502, FOLR1, HOXD3, CHRDL2, COL3A1, MT2A, SCRG1, PTGER3, PON2, NHLH2, AP1M2, CFAP221, GJA4, GRM4, CYP1A1, SOST, LMBRD2, CFAP107, DNAJB1, MKI67, HOXB8, RSPO3, CCDC88A, TNFAIP6, CRYBB1, NDST4, FIBCD1, ANLN, COL4A1, MAD2L1, G0S2, NR3C2, MORN5, LCP1, DIRAS3, GGT5, GLIPR1, ZMYND10, FGG, NRP2, KRT19, GBP1, SLC12A1, SAT1, CTSO, HMGCS1, POU2AF3, GSTP1, OCLN, TYMS, FRZB, HMX1, ACTA2, MGST1, CCDC25, S100A13, SSH3, POU4F2, NQO1, H3C8, TAC1, CC2D2B, SPON1, MATN2, ISM2, DKK2, ATOH7, AMPD3, TEX15, FBXO43, VEGFD, SERPINA5, CD46, CCDC175, SOX4, VSIG4, POSTN, EMP1, POLR3G, CWC25, S100A10, FGFBP3, VSNL1, HERC5, CLEC14A, S100A11, SKOR1, TFAP2B, HSD17B2, KNL1, HOXC5, ADHFE1, PPP1R17, CIMIP1, RFX4, LRRC74B, CTSS, WSB1, COIL, CCDC181, ASPN, PRNP, DLK1, ELMOD1, TNNT2, ABHD1, ZC3H8, OGN, NPY5R, PRC1, IFITM3, RASSF3, KTN1, CD84, TMC5, TNNC1, LOXL2, GSTT2B, CROT, FMO5, TLCD2, L1TD1, F13A1, C1orf53, CRIP1, C1QC, STMN1, PCDH9, GLI2, WDR93, SCG5, CLGN, SLFN11, B2M, PLP1, UGT2B7, SRBD1, RARRES2, ATP6V0B, C1orf35, PCDHGB1, HDX, LY96, GSTA3, PLA2R1, CRYM, EMP2, FAM133A, MSX1, MMRN2, CDC20, GRAMD2A, ERG, KIF9, HSPA1A, LRGUK, TIMM8A, DPT, RIBC1, PCLAF, UPK3A, DAPP1, PMCH, ADGRG6, PLAC9, CST3, CFAP210, MFAP2, ITGB7, KLF9, TTYH1, AQP3, MDK, DNAH7, PITX2, CXCL6, ABHD2, CDCA3, THBD, CPA4, HS6ST3, GPNMB, CYP1B1, IL1RAPL2, CNTLN, PHOX2B, AOPEP, CH25H, RSPO2, SMOC2, APOD, DSG2, CENPU, SLC16A10, LUM, GPR183, CFAP299, GPATCH11, NPTX2, ADGB, TMEM45B, DEFB1, HMGN5, KIF2C, WFIKKN2, CYSTM1

Column: ADVS-11-2304421-s012.xlsx-C7-TF
Genes (136): RFX4, RFX2, EN1, ASCL1, LMX1A, PLAG1, NR3C2, MCTP2, RBMS1, FOS, IRX3, HOXB2, ZIC4, MSX1, EGR2, HOXB8, NKX1-2, HIC1, HMGB2, ZBTB18, HES4, TLX3, HOXC9, TBX2, PTF1A, ZBTB7A, POU2F2, PUM3, RORB, POU3F2, CDX2, ONECUT2, DMRT1, PHLDA2, MSX2, ATF3, TIMM8A, ETS1, EGR3, MEF2C, ZNF502, SOHLH2, HLF, MYRF, ELF3, H2BC15, CEBPZ, NHLH1, HOXB7, LHX1, EBF3, HOXC5, HMGB1, TAGLN2, EBF1, EOMES, PAX7, FGF19, IRX4, TFAP2A, HOXB5, ANXA1, IRF9, TFF3, DDIT3, FOXB1, CCDC25, TBX19, POLR3G, SMAD7, MEOX1, TFAP2B, ERG, ID1, FOXP2, ARID5B, HEYL, LUZP2, CELF4, HOXB6, PRNP, HDX, SOX10, HSPA5, CD59, KLF9, GLIS3, INSM1, HES6, HES1, ID2, FOXA1, ISL1, H2AZ1, ASCL2, TLX1, MRPL1, PRRX2, DAB2, ZNF136, TCF21, RUNX3, ZNF773, HES5, HOXD3, NHLH2, NFE2L3, HOXC8, PITX2, SHOX2, SOX30, HAND1, HOXB9, PHOX2B, NR2F1, ZBTB20, ZNF816, HOXA5, GLI2, EGR1, PITX1, MAFB, HMX1, SRBD1, NR4A2, ATOH7, LHX9, SOX4, ONECUT1, GATA3, FOXJ1, NMI, HOXC6, EPAS1, SOX18, DHX36

Column: ADVS-11-2304421-s012.xlsx-C7-target
Genes (1347): IGFBP5, DIO3, GOLGA8N, H2AC16, RSRC2, SSH3, ZFYVE16, APOB, DRD4, HES4, NUCB2, DIRAS3, IQSEC3, GNRH1, RNASE1, DNAJB1, PRRX2, SH2D2A, SLC4A5, THBS3, SLC8B1, SKOR1, NEXN, THUMPD2, TAC4, S100A2, TRH, MYRF, SYNGR4, HOXB7, HOXB8, CYP1B1, TRMT10A, EIF5B, HSPA5, IGFBP3, DPPA4, PIH1D2, SPINT2, ECT2, SPATS2L, BAIAP2L2, RARRES2, ROBO3, H2AC20, CERKL, PMP2, CNTNAP2, LMX1A, LAMP5, SERINC1, INAVA, DDX24, EFEMP1, NPY5R, LOXL1, PI15, IL1RAPL2, NPNT, CKS2, KIF2C, MSX1, DNAH7, MATN2, ROPN1L, GADD45G, CLEC14A, DYNLL1, EIF2S2, SPRR2F, UTRN, H1-3, LBR, TPR, VPS54, PLP1, RRP15, ITGB1, RPL41, GNG12, CTXN3, SLC34A2, IFITM3, BTC, MC4R, HRK, PRDM8, ZNF136, CCDC59, NPTX2, FAM81B, HS6ST3, SQLE, CDH5, MIS18BP1, LRRC32, CYP26A1, TOP1, PENK, P2RX3, PLS3, DRC5, GCC2, LMO3, CD164, TMBIM4, PXDN, APLP2, RPS27L, CFAP276, KHDC1L, PDIA3, CPVL, ARID5B, EGR1, MAFB, SMC2, IGFBP2, APOE, PECAM1, CDC20B, SLFN11, FMOD, ARPP21, POLR2L, RSPO3, TLX3, SLC19A1, ISG15, LGALS3, CHRD, FBN1, REEP5, UACA, LUC7L3, C1QA, CCNO, IL3RA, KCNJ2, GABRP, DDIT3, ANKRD66, CEMIP2, VEGFA, ESM1, HSPA6, CENPQ, TRIM7, RPS26, SERPINF1, LAYN, MCF2L, ECEL1, TGFA, PACSIN1, GLIPR1, LMO7, GPM6B, SLC2A12, MFAP4, ZBTB18, MAL, TYMS, NHERF1, CLDN3, ODAD2, MT-ND6, TMIGD3, NEFM, POLR3G, FOS, KRT8, MSMO1, EN1, CLU, C1QL3, FABP1, PRSS8, DIAPH2, H3C8, PALMD, ANKUB1, CA9, PRR15, ANLN, PHLDA2, CYP2S1, WDR93, GOLGA6L10, WFIKKN2, TLCD2, PCCA, DKK1, STOML3, ABCA4, S100A13, EVI2B, IL1A, LHX1, COL14A1, CFAP221, IFITM2, CLDN1, PCDH9, MT2A, GBP1, HES6, AP1M2, TMEM190, S100A14, CRHBP, ARL6IP1, VCL, ADAMTS3, STMN2, CD4, MAB21L2, HACD3, DLGAP5, TNFRSF12A, PTHLH, DDX18, SCRG1, DOCK10, HLA-A, ADCYAP1, PCDH12, RIBC1, SCG3, ADAMTSL3, TMEM205, CNNM1, RAB37, CRISPLD1, CYP26B1, TMEM88, GOLIM4, BBOF1, IFI27L1, CHMP4C, APOC3, LAMB1, KNL1, AOPEP, HRH1, ARHGAP29, COX4I2, POFUT3, TRPM3, PAXBP1, CREG2, CDC20, IL18, PAX7, ATP6V0B, NUF2, CD248, PUM3, KIF20B, MATN1, NUPR1, NPY, MGST2, ITPKB, TFPI2, NPHP1, PYROXD2, SMIM5, ZNF773, ATP1A2, MOCOS, CAST, ADHFE1, FSTL1, CIMAP3, S100A10, CALD1, NR2F1, DSG2, ARL4A, TIE1, SRGN, TIMM8A, SOHLH2, OSBPL1A, MSMP, MARCHF11, NMU, RMDN2, CYSTM1, TPBG, FBLN2, CCN4, BRCA2, CCL4, CDH18, SLCO2B1, RNMT, FOXA1, UBE2S, DCN, TRDN, SOSTDC1, MUSTN1, PLLP, FOXB1, GRM4, CCDC60, C8orf34, KIF9, CWF19L2, CPE, C1orf53, GPR183, GALNT12, LUM, CA4, SOST, CDK1, PTGS2, SLIT3, DRC12, PIERCE1, NTRK2, CXCR4, SPMIP6, CLDN5, CD63, CELF4, CFAP300, COL18A1, NKTR, COBLL1, LOX, THBS1, STK17A, MNS1, PCDH1, CD55, LGALS2, HES5, LXN, PTH2, FCGR1A, NID2, FBXO43, LTB, EDNRA, ADM, OXTR, SLC17A8, ARID4A, GRAMD2B, SYT6, MESD, NCF1, BBOX1, SGO2, C1QC, HOXC9, TM4SF1, TPX2, CENPK, CFAP95, RPRM, GGT5, ELMOD1, L1TD1, RASSF6, MT3, EGR2, MBNL3, OSBPL6, ARHGEF6, MCF2L2, HELLS, TCF21, KRTCAP2, CA2, MDK, SMAD7, POU3F2, SYT4, KCNK15, TMEM14C, MSX2, DLK1, FAM162B, PCDHGB1, PLA2G2A, RUNX3, ZFHX4, FN1, ZNF502, H2AC12, LY96, IRF9, CAVIN2, DYNLRB2, MKI67, EGR3, COCH, DPT, DNAAF11, IER3, EDNRB, PLTP, SCN7A, C1QL1, ASPN, URAD, HOXB6, CD302, HOATZ, FIBCD1, TRIM55, CCDC112, LCP1, DAAM2, TNMD, CAV1, GLIS3, SYK, PMCH, ESCO2, HTR5A, ARTN, HOXA5, EBF1, COIL, ID1, CAPS, PCLAF, CFAP299, EPAS1, CRIP1, NRP2, CETN2, SLC7A8, MCAM, SPP1, IL1R1, TYROBP, HOXD3, IGF1, FGB, FAM216B, CCDC181, PRSS35, SIGLEC5, UPK3A, FABP7, KCNE4, COL4A5, DAB2, NSRP1, SLC16A10, MAN1A1, CCDC171, SPA17, CFAP210, SLC35F5, PDYN, MIA2, CH25H, NR4A2, CMTM8, HOXB9, TM4SF18, RBM47, ETS1, LOXL2, AKAP5, BLNK, PRSS23, BMP6, MAN2A1, DGKE, MRPL1, KRT17, H1-2, POU2F2, BUB1, SFRP2, CCL2, NDNF, NFE2L3, KPNA2, KCNK1, CRABP1, COL15A1, TRABD2A, CCDC121, GLI2, NGFR, MT1X, TAX1BP1, ERMN, TNC, AHNAK, CCK, GATA3, CBLN4, SPMAP1, HAND1, RFX2, DNAAF4, TRPC6, POTEI, SLC22A17, GIMAP4, ZC3H15, SLC30A10, ATOH7, TFF1, C9orf85, UPF3B, FAM89A, SOX10, PRAP1, CYP3A5, PCDH10, S100B, TGFBR3, S100A8, PTPRZ1, ATP1B1, WBP4, TYW3, GMNN, EOMES, SLC39A5, MEOX1, PPIC, SDS, MME, CARTPT, CFAP251, WFDC2, AFP, CALB2, CXCL6, SULF1, DDIAS, TPM1, MMP1, CTHRC1, TTF1, CARD16, RNF125, GPM6A, IRX3, VSIR, ALCAM, GJB2, VRK2, SLC5A3, PLAG1, PLA2R1, COL21A1, STMN1, LRGUK, XPA, HOXC5, FBLN1, CFHR1, CD70, CCN2, BAMBI, CPXM2, CCL4L2, HYAL1, CCDC18, HEXIM1, TOMM40L, F5, PRKG1, CCDC88A, CALCRL, KCNJ13, SHTN1, PRND, PRL, CCN1, EPSTI1, VGLL3, PRKCH, ATP2B3, RHOD, FXYD1, ZNF106, CFAP107, ERP27, SOD3, SLC1A3, TOP2A, PLK2, GFAP, EMP1, ANKRD18A, CFAP144, TLX1, DDX52, SAXO4, PDE1A, NPPC, HS3ST3A1, PITX2, CYP51A1, DDIT4, CALB1, PLCG2, NPPA, SRGAP3, FAM111B, LGALS1, WDR38, PPP1R17, SPOCK3, CIMIP6, H2BC15, ISLR, ENTPD3, GPRC5A, C16orf89, VTCN1, H1-4, PRLR, MMP23B, ESF1, PKP2, AMD1, PLA2G7, COL6A2, ADGRG2, RLBP1, CXCL8, HSPH1, MPZL2, TSLP, C5orf46, THBD, FOLR1, CCDC80, ENPEP, MMRN2, C5AR1, NUSAP1, CLEC12A, SPON1, SMOC2, SIDT1, OBI1, TSTD1, CNIH4, PDGFRA, TSNAXIP1, CCDC146, FYB2, CTSV, PCSK1N, KCNE3, RAB11FIP1, NME5, CYP1A1, FAM133B, MAMDC2, CNTN6, CRYAB, TMEM59, CST3, TLR4, DNAH12, PFKFB2, SFRP1, PBK, VSIG4, SEC62, DIAPH3, MYL12A, SULT1C2, CRABP2, SLC12A1, RBM43, KRT19, TTR, XYLB, PDZRN4, TCEAL5, SHOX2, CIMIP1, MICA, AKAP14, SRBD1, GKAP1, SLC39A12, GPR22, FSTL5, LPL, IGF2BP1, KRT15, ITM2B, NHLRC4, CSRP2, ARHGAP9, PRDX4, C2, TMEM117, DAPP1, PTF1A, C5orf58, EREG, MGP, TGFBR2, CKAP2, ADORA3, NMI, LDLRAD4, CD46, SLC39A10, NDST4, ANKRD37, VSNL1, TFF3, PCDHB5, ANKRD1, ALOX5, HMGN5, CXCL5, SCIN, RTN1, RBP4, ZIC4, RGS5, G0S2, CTXND2, GJA4, TIMP3, HMGCR, NDUFAF2, ICAM3, WIF1, ALK, TTK, FGFBP2, ITM2A, CLXN, H2AZ1, TAGLN, APOLD1, CLGN, ACTG2, ATG14, STRIT1, GPNMB, OGN, NMB, DCDC2, MGST1, RGCC, USP53, SLC16A6, GASK1B, MAP7D3, TMCC3, ZFP36L1, GDF15, PRNP, TNNT2, LHX9, CEP290, BEAN1, IL6ST, SLC5A12, SLIT2, CXCL10, C11orf97, CRISPLD2, CPA4, APOA2, SSPN, VCAN, HERC5, SPESP1, CAPSL, CCNB2, NEFL, ADAMTSL4, CDX2, SCGB1A1, FST, CROT, ARL6IP5, SAT1, CARNMT1, DYDC2, MOXD1, MAD2L1, DSC3, MT1E, TGFBI, ITGA1, HSP90AA1, ARC, TMBIM6, DDR2, DNAJC15, HMX1, PAQR8, PLAC9, C1orf35, RGS4, CCNB1, CRH, SERF2, EFCC1, PTPRC, RFX4, ADCY4, COL6A3, LRRC34, OCLN, HS3ST6, CKAP4, SDC2, TMEM35B, VGLL1, COL12A1, SPARC, FAM133A, TFAP2A, GHR, HOXC6, LAMA4, H3C2, CD59, CFH, SERPINH1, SLC28A3, LMAN1, MIF, GSTA1, CEBPZ, POSTN, CDH7, NRCAM, HEYL, GSTA2, HOXB2, CCDC170, WSB1, ENPP2, NKX1-2, ZC3H8, TEX15, HGF, RBP2, CFAP43, PCP4, IGFBP6, TNFAIP6, CCDC175, GPER1, CCDC122, SLC4A10, APOC2, CRACDL, SFTPD, TBX19, DDX46, HSD17B2, CLSPN, PTTG1, BST2, SLC13A4, TPM2, UBE2C, NUFIP1, TMCO1, ATP6V0E1, FAM162A, DEFB1, ID3, ZBTB7A, HOXC8, LUZP2, HMMR, MCTP1, ERI2, PRSS12, NHLH2, TNFSF10, CDKN1C, ACKR3, SPAG17, CXCL12, TMEM45B, HES1, KYNU, TYRP1, RHEBL1, F13A1, PLCB2, GPR87, ANXA2, FOXJ1, PLA2G2C, COL1A2, MAOB, INTS6, RARRES1, TNNC1, SPATA17, FGFBP3, NTS, CYBA, ZBTB20, CXCL14, COL4A2, MCTP2, RSPO1, B3GALT2, NPC2, EPHA5, CP, TAGLN2, SYNE1, ANXA1, SPAG1, LCA5L, SERPINB9, COMT, HOXB5, SPRY4, LMBRD2, ADAM8, CTSC, SERPINE1, ABCA1, H1-5, CLEC2B, ADGRL4, MAP9, ADGRA2, PRPH, LRRC17, CDCA3, MAP3K4, CFAP126, GRIA2, PRSS27, COL5A2, APOC1, SEPTIN7, NPR3, H3C4, SPTSSB, TNFAIP8, HSP90B1, ADGRF5, PCDH18, PRC1, CD163L1, FLT1, LRRC39, SELENOS, SST, FBXO48, CENPW, CDH9, TRMT9B, TBX2, GOLGA4, CACNA2D1, IKBIP, ATF3, LRRIQ1, RAPGEF6, TMEM51, AQP3, RGS16, GNG11, SMIM10, CYTL1, ANGPTL2, TFRC, NHLH1, H3Y1, CLIC6, ONECUT1, CDKL1, RAD51AP1, CARD10, COL5A1, KLF9, KIT, TMEM147, APOA1, VIM, MTRFR, CENPE, BLM, IFI16, C3AR1, ERICH1, TLE4, IQGAP1, TEX46, CENPF, SERPINA1, PON2, CCDC125, CCT6B, AKAP9, PSENEN, RASSF9, BDNF, WNT10B, SPINK5, SFN, ATG9B, CCDC160, HCRTR2, CFAP298, CDC40, ATAD5, ASCL1, SMC4, MUC16, FILIP1L, H4C3, CENPU, CWC25, AVPR1A, GSTA3, PCDHB4, WLS, ASCL2, PHACTR2, CCL18, WDR62, FOXP2, P4HTM, COL3A1, CSMD1, ATP11C, FRZB, IL32, MORN5, SON, HMGB2, DHX36, KEL, CALML4, B3GNT8, GRWD1, MMP2, CASP8, TUBB4B, ARHGAP26, AHSG, EPCIP, ABHD2, FSAF1, LCP2, ICAM2, PTGDS, COL6A1, AQP1, ATP6V1G3, TRMT13, TMEM200A, CHRDL1, SLC2A1, ARHGEF28, SGMS2, CTSO, RASSF3, FAM43B, ENG, THSD7A, SNCG, RND3, NTN1, COL1A1, GJA1, CASP4, DLL1, POU2AF3, CDC25A, XKR8, KCNE2, CDKN3, MTBP, CD9, TNN, SPINK1, EMP2, UBE2T, PTCHD1, SRPX2, ADAMTS1, TEKT1, ZFAT, CALM1, KTN1, COL17A1, CCDC34, ANGPTL1, RBP1, BMP4, FABP5, AGT, EMP3, RASIP1, HMGCS1, TPD52L1, DKK2, PROS1, CD93, NOTUM, ITPR2, NEK5, BCO2, SOX18, CFAP53, SPC25, PTGFR, EYA1, PDPN, INSM1, CHRDL2, SLC17A6, VCAM1, LARP7, ANGPT2, HMCN1, IQGAP2, ECSCR, ITGA8, HIC1, HTR2C, KISS1R, BNIP3, EBF3, ALB, TSHZ2, DIPK2B, RBMS1, CHCHD10, DMRT1, GUCY1A1, FREM1, UNC5B, SERPINE2, DBI, RIBC2, C22orf15, TSPAN10, CRYM, SAP25, SELENOP, COL7A1, APOD, DDX60, PROCR, PROSER2, MIA, SYT1, SREK1IP1, SOX4, GPC3, CCN3, FGG, SCG2, LAMA2, CCDC25, MYL9, CNTN2, ABCC2, MFAP2, PRP4K, CMTM1, ZNF816, HMGB1, TPPP3, PDGFB, YAF2, ROBO4, CALCB, CYSLTR1, PEG10, PLEK, CHRNA3, CFAP45, BGN, KIF18A, MYL7, P4HA1, RSPH1, RELN, CTSS, OLFM1, ADGRG6, ADGB, DNAI7, MT1G, EFHB, TTYH1, COL23A1, IFIT3, MT1F, NGB, RIMS2, FILIP1, JAG1, SPARCL1, RIT2, PABPC5, KCNJ8, RSPO2, UPF2, OTUD1, RLN2, RBP7, MEF2C, CALY, AGTR1, ARHGAP15, NNMT, TEX26, ISL1, COLEC12, RFC1, MMRN1, ASPM, IGFBP7, TFPI, MYCT1, H2AC11, MGAT4C, HLF, GPATCH11, PHOX2B, SCGN, IRX4, ITGB8, LAMC2, ACTA2, SYNE2, COL5A3, ELF3, TAC1, NEUROD6, PVALB, TLR5, ERG, BCAP29, CCL14, TAC3, GSTP1, GADD45B, AHI1, DNAI1, AMBP, MAP3K19, AREG, AGR3, CRYBB1, ONECUT2, ITGB3BP, CELF1, SYCE3, MTDH, COL4A1, FAM111A, CHL1, NOVA1, PAGE4, RORB, TIMP1, IFI30, SPDL1, HOGA1, AKAP3, HSPA1A, RPS8, ID2, KCNK17, SERPINA5, PITX1, AURKA, SLPI, FGF19, ITGB7, NR3C2, TMSB4X, NWD2, ADAM9, PTN, SULT1E1, B2M, CLUL1, AIF1, ZMYND10, CXADR, CLDN10, NOTCH2NLC, GPR150, HPGD, SCG5, CNTLN, SPEF2, FGFR3, SH2D5, CMSS1, MAB21L1, ADAM28, SLN, S100A11, TFAP2B, WDPCP, ADAMTS20, ANGPTL5, ANO7, SULT1A2, SOX30, ADGRV1, A2M, RAD50, GALNT6, OLFML3, GIP, ESAM, GLUD2, CIRSR, GPR17, CCNL1, NQO1, L3MBTL2, IL33, HDX, ANGPTL3, CCND1, SERPINI1, SLC12A2, CEP55
